Paper: PMC6627244 (part 3 of 5)
Gene lists read by software from the paper's tables and supplementary files (Rummagene). Names were converted to human gene symbols, whatever the organism studied; row order is not kept.

Column: EMBJ-38-e101109-s012.xlsx-Centrosome-satellite_comparison-Unnamed_9
Caption: highly connected proteins could play important roles in both organelles (Appendix Fig S7 and **Table EV10**)  Table EV10  Click here for additional data file
Genes (83): AGO2 ALMS1 ANKRD26 C2CD3 CAMSAP3 CCDC112 CCDC138 CCDC14 CCDC18 CCDC22 CCDC61 CCDC66 CCDC77 CCNB2 CCP110 CDK5RAP2 CEP120 CEP128 CEP135 CEP152 CEP162 CEP192 CEP290 CEP295 CEP350 CEP55 CEP63 CEP72 CEP85 CEP85L CEP89 CEP95 CEP97 CNTROB CPAP CSPP1 CYLD DLG5 ENTR1 FAM193A GPATCH1 HAUS1 HAUS2 HAUS3 HAUS4 HAUS5 HAUS7 HAUS8 IFT57 IFT74 IFT81 KIAA0753 KIAA1671 KIF7 LZTS2 MED4 MPHOSPH9 NAV1 NDC80 NIN NME7 ODF2 OFD1 PCM1 PCNT PIBF1 PLEKHG1 RPGRIP1L SCLT1 SPAG5 SPATA24 SPICE1 SSX2IP STXBP4 TBC1D31 TCHP TEX9 TNRC6A TRIM37 TTK TTLL5 TXLNG USP54

Column: EMBJ-38-e101109-s012.xlsx-Centrosome-satellite_comparison-Unnamed_10
Caption: highly connected proteins could play important roles in both organelles (Appendix Fig S7 and **Table EV10**)  Table EV10  Click here for additional data file
Genes (84): AGO2 ALMS1 ANKRD26 C2CD3 CAMSAP3 CCDC112 CCDC138 CCDC14 CCDC18 CCDC22 CCDC61 CCDC66 CCDC77 CCNB2 CCP110 CDK5RAP2 CEP120 CEP128 CEP131 CEP135 CEP152 CEP162 CEP192 CEP290 CEP295 CEP350 CEP55 CEP63 CEP72 CEP85 CEP85L CEP89 CEP95 CEP97 CNTROB CPAP CSPP1 CYLD DLG5 ENTR1 FAM193A GPATCH1 HAUS1 HAUS2 HAUS3 HAUS4 HAUS5 HAUS7 HAUS8 IFT57 IFT74 IFT81 KIAA0753 KIAA1671 KIF7 LZTS2 MED4 MPHOSPH9 NAV1 NDC80 NIN NME7 ODF2 OFD1 PCM1 PCNT PIBF1 PLEKHG1 RPGRIP1L SCLT1 SPAG5 SPATA24 SPICE1 SSX2IP STXBP4 TBC1D31 TCHP TEX9 TNRC6A TRIM37 TTK TTLL5 TXLNG USP54

Column: EMBJ-38-e101109-s012.xlsx-Centrosome-satellite_comparison-Unnamed_13
Caption: highly connected proteins could play important roles in both organelles (Appendix Fig S7 and **Table EV10**)  Table EV10  Click here for additional data file
Genes (640): AASDHPPT ACO2 ADD2 ADGRL2 AGO1 AGO2 AHI1 AIP AKAP11 AKTIP ALDH9A1 ALG13 ALMS1 AMER1 AMOT AMOTL1 ANKRD26 ANKRD28 ANKRD52 ANKS3 ANXA11 AP2A1 AP2A2 AP2M1 APC AQR ARHGAP35 ARHGEF6 ARHGEF7 ARID1B ARID3A ARID5B ARMC9 ATAT1 ATF7IP AZI2 BAG4 BAG5 BAG6 BBS1 BBS2 BBS5 BBS7 BBS9 BBX BCOR BCORL1 BEND3 BICD1 BICD2 BIRC6 BLZF1 BRCA2 BRMS1L BTF3 BTF3L4 C10orf88 C19orf44 C1orf35 C2CD3 CABLES1 CACTIN CACYBP CAMSAP1 CAMSAP2 CAMSAP3 CC2D1A CCDC136 CCDC138 CCDC174 CCDC22 CCDC57 CCDC61 CCDC77 CCDC88A CCDC92 CCHCR1 CCNB1 CCNB2 CCP110 CCSER2 CCT2 CDC123 CDC20 CDK5RAP2 CDKN2A CDR2 CDR2L CELF1 CENPC CENPH CEP104 CEP112 CEP120 CEP128 CEP135 CEP152 CEP162 CEP164 CEP170B CEP192 CEP250 CEP295 CEP350 CEP41 CEP43 CEP44 CEP55 CEP57 CEP57L1 CEP78 CEP85 CEP85L CEP89 CEP95 CEP97 CETN3 CFAP410 CHD1 CHD8 CIC CIP2A CISD2 CKAP2 CKAP2L CLASP1 CLSPN CNOT1 CNOT11 CNOT2 CNTLN CNTROB COG4 COMMD1 COMMD2 COMMD3 CPAP CPSF7 CREBBP CSNK1D CSNK1E CSPP1 CSTF2T CTNNB1 CTNND1 CUL3 CUL4A CUL4B CYLD DAB2IP DAPK3 DBT DDX54 DEAF1 DGKH DHX35 DIAPH3 DLG5 DNAAF10 DNAAF2 DNAJA1 DNAJC7 DNMBP DOT1L DRC4 DSG2 DSP DTNA DVL2 DYNC1LI1 DYNLL2 E2F3 E2F4 E2F5 E2F6 EFNB1 EIF4ENIF1 EMSY ENTR1 EP400 EPB41L5 EPS15 EVI5 EWSR1 EYA4 FAM120A FAM161A FAM184A FAM193A FBRS FCHO2 FHIP2A FIBP FKBP4 FLII FLOT1 FOXK1 FOXK2 FTO FUBP3 GATAD2A GEN1 GET4 GGA1 GIGYF1 GIT1 GIT2 GOPC GORASP2 GPATCH1 GPHRA GPN1 GPRASP2 GPRIN3 GRIP1 GSE1 GTSE1 HAUS1 HAUS2 HAUS3 HAUS4 HAUS5 HAUS6 HAUS7 HAUS8 HDAC3 HECTD1 HELZ HERC2 HIGD1A HIVEP1 HMMR HOOK1 HOOK3 HSP90AB1 HSPA2 HSPA4L HSPBP1 ICE2 IFFO1 IFFO2 IFT20 IFT22 IFT46 IFT52 IFT54 IFT56 IFT57 IFT74 IFT81 INTS14 IPO8 IQCB1 IQCC IRS4 ISCA1 ISOC1 ITSN1 JMJD1C KANSL3 KAT7 KATNA1 KATNAL1 KATNB1 KCNB2 KDELR1 KDM1A KDM2B KIAA0232 KIAA0586 KIAA1217 KIAA1328 KIAA1671 KIF14 KIF20A KIF2C KIF7 KIFBP KIRREL1 KIZ KLHL8 KMT5B KNSTRN LATS2 LCA5 LIN54 LMO7 LRIF1 LRRC49 LRRCC1 LRRFIP2 LSM2 LTV1 LUZP1 LZTS2 MACO1 MAD2L2 MAGED1 MAP1S MAP3K7 MAP7 MAP7D1 MAP7D2 MAP7D3 MAPK6 MARF1 MBIP MCC MCM10 MCM3AP MCTS1 MECOM MED1 MED23 MED24 MED4 MFAP1 MGA MIB2 MIF MIOS MIPOL1 MIS18BP1 MOB4 MORC4 MPHOSPH9 MTCL1 MTCL2 MTMR4 MTPN MTUS1 MYBL2 MYH10 MYO5C N4BP1 N4BP2 NAV1 NBR1 NCKAP5L NCKIPSD NCOA2 NCOA6 NCOR1 NCOR2 NDC80 NDE1 NDEL1 NEDD1 NEK1 NEURL4 NFATC3 NFRKB NIN NINL NME1 NME7 NOTCH2 NPHP4 NR2C1 NUDC NUDCD2 NUDCD3 NUF2 NUP153 NUP160 NUP37 NUP43 NUP98 NYNRIN OBI1 ODF2 ODF2L OSBPL3 PALLD PAN2 PASK PATJ PAWR PCF11 PCGF6 PCNT PDCD2L PDXDC1 PDZD11 PDZRN3 PEF1 PEG10 PELP1 PEX19 PFDN4 PHF14 PHLDB1 PHLDB2 PIK3C2A PIK3C2B PIK3R1 PJA2 PKP4 PLEKHA5 PLEKHA7 PLEKHG1 PLEKHH2 PLK1 PM20D2 POC1A POC1B POC5 POLR2A POLR2B POLR2C POM121 POM121C PPFIA1 PPIH PPP2R3A PPP5C PPP6R1 PPP6R2 PRDM2 PRDX1 PRICKLE1 PRKAR1A PRKAR1B PROSER3 PRPF18 PRPF3 PRPF38A PRPF4 PRRC2B PTPN13 PTPN14 PUM1 PUM2 PUM3 PYCR1 QKI R3HDM2 RALGAPA1 RALGAPB RASAL2 RASSF8 RAVER1 RB1 RBBP6 RBL1 RBM20 RBM33 RBM4 RBM5 RBM6 RBX1 RCOR1 RCOR3 RGPD8 RINT1 RNF2 RNF214 RNF216 RNPEP ROBO1 RPAP2 RPAP3 RPGRIP1L RREB1 RRM2 RRP8 SACK1B SACK1H SANBR SASS6 SATB2 SAV1 SCAPER SCLT1 SDCCAG8 SEC16A SEC24B SEC24C SECISBP2 SELENOF SENP1 SENP2 SFI1 SHCBP1 SHKBP1 SIPA1L1 SIPA1L2 SIPA1L3 SIRT2 SIX4 SLC39A10 SLC4A7 SLMAP SMG7 SMPD4 SMTNL2 SNX19 SNX29 SPAG5 SPATA2 SPATA24 SPATA2L SPATS2 SPC25 SPICE1 SQSTM1 ST13 ST7 STIL STIP1 STK24 STON2 STRIP1 STRIP2 STRN STRN3 STRN4 STXBP4 SUGT1 SUPT6H SUPT7L SYNJ2 SYNM TAB1 TAB2 TACC3 TADA3 TAF4 TAF5 TAF6 TAF6L TAF9 TANC1 TANK TASOR TBC1D15 TBC1D17 TBC1D19 TBC1D2B TBC1D5 TBCB TBK1 TBKBP1 TBL1XR1 TCF20 TCHP TDRD3 TFAM TFAP2A TFDP1 TJP1 TNIP1 TNPO2 TNRC6A TNRC6B TNRC6C TOGARAM1 TOM1L2 TOP2B TOP3B TP53BP2 TRAF7 TRIM13 TRIM24 TRIM26 TRIM27 TRIM36 TRIM37 TRIM41 TRIM56 TRIP6 TRPS1 TSC1 TSG101 TSHZ3 TTC1 TTC12 TTC4 TTC8 TTF2 TTK TTLL1 TTLL5 TXLNA TXLNG TXNDC9 UBE2L3 UBR4 UBR5 UGGT1 UNK URI1 USP53 USP54 USP9X UXT VANGL1 VANGL2 VPS37A VPS52 VPS53 VPS54 WAC WASHC3 WASHC4 WASHC5 WDCP WDR33 WDR6 WDR62 WDR83 WDR90 WWC1 XAB2 XPO5 YEATS2 YLPM1 YTHDC2 ZBTB10 ZBTB9 ZC3H7A ZCCHC3 ZEB2 ZFHX3 ZFHX4 ZHX1 ZHX2 ZHX3 ZMYM4 ZNF106 ZNF217 ZNF281 ZNF318 ZNF362 ZNF516 ZNF536 ZNF609 ZNF703 ZNF830 ZZZ3

Column: EMBJ-38-e101109-s012.xlsx-Centrosome-satellite_comparison-Unnamed_14
Caption: highly connected proteins could play important roles in both organelles (Appendix Fig S7 and **Table EV10**)  Table EV10  Click here for additional data file
Genes (641): AASDHPPT ACO2 ADD2 ADGRL2 AGO1 AGO2 AHI1 AIP AKAP11 AKTIP ALDH9A1 ALG13 ALMS1 AMER1 AMOT AMOTL1 ANKRD26 ANKRD28 ANKRD52 ANKS3 ANXA11 AP2A1 AP2A2 AP2M1 APC AQR ARHGAP35 ARHGEF6 ARHGEF7 ARID1B ARID3A ARID5B ARMC9 ATAT1 ATF7IP AZI2 BAG4 BAG5 BAG6 BBS1 BBS2 BBS5 BBS7 BBS9 BBX BCOR BCORL1 BEND3 BICD1 BICD2 BIRC6 BLZF1 BRCA2 BRMS1L BTF3 BTF3L4 C10orf88 C19orf44 C1orf35 C2CD3 CABLES1 CACTIN CACYBP CAMSAP1 CAMSAP2 CAMSAP3 CC2D1A CCDC136 CCDC138 CCDC174 CCDC22 CCDC57 CCDC61 CCDC77 CCDC88A CCDC92 CCHCR1 CCNB1 CCNB2 CCP110 CCSER2 CCT2 CDC123 CDC20 CDK5RAP2 CDKN2A CDR2 CDR2L CELF1 CENPC CENPH CEP104 CEP112 CEP120 CEP128 CEP135 CEP152 CEP162 CEP164 CEP170B CEP192 CEP250 CEP295 CEP350 CEP41 CEP43 CEP44 CEP55 CEP57 CEP57L1 CEP78 CEP85 CEP85L CEP89 CEP95 CEP97 CETN3 CFAP410 CHD1 CHD8 CIC CIP2A CISD2 CKAP2 CKAP2L CLASP1 CLSPN CNOT1 CNOT11 CNOT2 CNTLN CNTROB COG4 COMMD1 COMMD2 COMMD3 CPAP CPSF7 CREBBP CSNK1D CSNK1E CSPP1 CSTF2T CTNNB1 CTNND1 CUL3 CUL4A CUL4B CYLD DAB2IP DAPK3 DBT DDX54 DEAF1 DGKH DHX35 DIAPH3 DLG5 DNAAF10 DNAAF2 DNAJA1 DNAJC7 DNMBP DOT1L DRC4 DSG2 DSP DTNA DVL2 DYNC1LI1 DYNLL2 E2F3 E2F4 E2F5 E2F6 EFNB1 EIF4ENIF1 EMSY ENTR1 EP400 EPB41L5 EPS15 EVI5 EWSR1 EYA4 FAM120A FAM161A FAM184A FAM193A FBRS FCHO2 FHIP2A FIBP FKBP4 FLII FLOT1 FOXK1 FOXK2 FTO FUBP3 GATAD2A GEN1 GET4 GGA1 GIGYF1 GIT1 GIT2 GOPC GORASP2 GPATCH1 GPHRA GPN1 GPRASP2 GPRIN3 GRIP1 GSE1 GTSE1 HAUS1 HAUS2 HAUS3 HAUS4 HAUS5 HAUS6 HAUS7 HAUS8 HDAC3 HECTD1 HELZ HERC2 HIGD1A HIVEP1 HMMR HOOK1 HOOK3 HSP90AB1 HSPA2 HSPA4L HSPBP1 ICE2 IFFO1 IFFO2 IFT20 IFT22 IFT46 IFT52 IFT54 IFT56 IFT57 IFT74 IFT81 INTS14 IPO8 IQCB1 IQCC IRS4 ISCA1 ISOC1 ITSN1 JMJD1C KANSL3 KAT14 KAT7 KATNA1 KATNAL1 KATNB1 KCNB2 KDELR1 KDM1A KDM2B KIAA0232 KIAA0586 KIAA1217 KIAA1328 KIAA1671 KIF14 KIF20A KIF2C KIF7 KIFBP KIRREL1 KIZ KLHL8 KMT5B KNSTRN LATS2 LCA5 LIN54 LMO7 LRIF1 LRRC49 LRRCC1 LRRFIP2 LSM2 LTV1 LUZP1 LZTS2 MACO1 MAD2L2 MAGED1 MAP1S MAP3K7 MAP7 MAP7D1 MAP7D2 MAP7D3 MAPK6 MARF1 MBIP MCC MCM10 MCM3AP MCTS1 MECOM MED1 MED23 MED24 MED4 MFAP1 MGA MIB2 MIF MIOS MIPOL1 MIS18BP1 MOB4 MORC4 MPHOSPH9 MTCL1 MTCL2 MTMR4 MTPN MTUS1 MYBL2 MYH10 MYO5C N4BP1 N4BP2 NAV1 NBR1 NCKAP5L NCKIPSD NCOA2 NCOA6 NCOR1 NCOR2 NDC80 NDE1 NDEL1 NEDD1 NEK1 NEURL4 NFATC3 NFRKB NIN NINL NME1 NME7 NOTCH2 NPHP4 NR2C1 NUDC NUDCD2 NUDCD3 NUF2 NUP153 NUP160 NUP37 NUP43 NUP98 NYNRIN OBI1 ODF2 ODF2L OSBPL3 PALLD PAN2 PASK PATJ PAWR PCF11 PCGF6 PCNT PDCD2L PDXDC1 PDZD11 PDZRN3 PEF1 PEG10 PELP1 PEX19 PFDN4 PHF14 PHLDB1 PHLDB2 PIK3C2A PIK3C2B PIK3R1 PJA2 PKP4 PLEKHA5 PLEKHA7 PLEKHG1 PLEKHH2 PLK1 PM20D2 POC1A POC1B POC5 POLR2A POLR2B POLR2C POM121 POM121C PPFIA1 PPIH PPP2R3A PPP5C PPP6R1 PPP6R2 PRDM2 PRDX1 PRICKLE1 PRKAR1A PRKAR1B PROSER3 PRPF18 PRPF3 PRPF38A PRPF4 PRRC2B PTPN13 PTPN14 PUM1 PUM2 PUM3 PYCR1 QKI R3HDM2 RALGAPA1 RALGAPB RASAL2 RASSF8 RAVER1 RB1 RBBP6 RBL1 RBM20 RBM33 RBM4 RBM5 RBM6 RBX1 RCOR1 RCOR3 RGPD8 RINT1 RNF2 RNF214 RNF216 RNPEP ROBO1 RPAP2 RPAP3 RPGRIP1L RREB1 RRM2 RRP8 SACK1B SACK1H SANBR SASS6 SATB2 SAV1 SCAPER SCLT1 SDCCAG8 SEC16A SEC24B SEC24C SECISBP2 SELENOF SENP1 SENP2 SFI1 SHCBP1 SHKBP1 SIPA1L1 SIPA1L2 SIPA1L3 SIRT2 SIX4 SLC39A10 SLC4A7 SLMAP SMG7 SMPD4 SMTNL2 SNX19 SNX29 SPAG5 SPATA2 SPATA24 SPATA2L SPATS2 SPC25 SPICE1 SQSTM1 ST13 ST7 STIL STIP1 STK24 STON2 STRIP1 STRIP2 STRN STRN3 STRN4 STXBP4 SUGT1 SUPT6H SUPT7L SYNJ2 SYNM TAB1 TAB2 TACC3 TADA3 TAF4 TAF5 TAF6 TAF6L TAF9 TANC1 TANK TASOR TBC1D15 TBC1D17 TBC1D19 TBC1D2B TBC1D5 TBCB TBK1 TBKBP1 TBL1XR1 TCF20 TCHP TDRD3 TFAM TFAP2A TFDP1 TJP1 TNIP1 TNPO2 TNRC6A TNRC6B TNRC6C TOGARAM1 TOM1L2 TOP2B TOP3B TP53BP2 TRAF7 TRIM13 TRIM24 TRIM26 TRIM27 TRIM36 TRIM37 TRIM41 TRIM56 TRIP6 TRPS1 TSC1 TSG101 TSHZ3 TTC1 TTC12 TTC4 TTC8 TTF2 TTK TTLL1 TTLL5 TXLNA TXLNG TXNDC9 UBE2L3 UBR4 UBR5 UGGT1 UNK URI1 USP53 USP54 USP9X UXT VANGL1 VANGL2 VPS37A VPS52 VPS53 VPS54 WAC WASHC3 WASHC4 WASHC5 WDCP WDR33 WDR6 WDR62 WDR83 WDR90 WWC1 XAB2 XPO5 YEATS2 YLPM1 YTHDC2 ZBTB10 ZBTB9 ZC3H7A ZCCHC3 ZEB2 ZFHX3 ZFHX4 ZHX1 ZHX2 ZHX3 ZMYM4 ZNF106 ZNF217 ZNF281 ZNF318 ZNF362 ZNF516 ZNF536 ZNF609 ZNF703 ZNF830 ZZZ3

Column: EMBJ-38-e101109-s012.xlsx-Additional_dataset-Unnamed_1
Caption: highly connected proteins could play important roles in both organelles (Appendix Fig S7 and **Table EV10**)  Table EV10  Click here for additional data file
Genes (623): AAAS AAK1 ABCC1 ABCC5 ABCD3 ABHD12 ACBD3 ACSL3 ADCY9 ADD1 ADD3 ADGRL2 ADIPOR2 AGPAT1 AHI1 AIP AKAP5 AKT2 AKTIP ALG3 ALG6 ALG9 ANAPC5 ANKLE2 ANKS6 ANO6 APMAP APOL2 APP ARCN1 ARFGAP2 ARFIP1 ARGLU1 ARHGAP1 ARL6IP5 ASIC1 ASPH ATP11C ATP13A1 ATP1A1 ATP2A2 ATP2B1 ATP2B4 ATP6AP1 ATP6AP2 ATP6V0A1 ATP6V1F ATP7A AUP1 B9D1 B9D2 BAIAP2 BCAP31 BET1 BET1L BICD1 BIRC6 BLZF1 BRI3BP BSDC1 C18orf32 C19orf25 CACHD1 CACNA1A CACTIN CALU CAMLG CANX CAPZA1 CAPZA2 CASK CAV1 CBARP CBL CCAR2 CCDC47 CCDC57 CCDC61 CCDC92 CD2AP CD99 CD99L2 CDC25C CDCA2 CDCA3 CDKAL1 CEMIP2 CEP57L1 CERS1 CERS2 CHD8 CHID1 CHMP7 CHP1 CHPT1 CISD2 CKAP4 CLCC1 CLCN7 CLGN CLINT1 CLNS1A CLPTM1L CNIH4 CNNM2 CNNM3 CNPY2 COG3 COLGALT1 COPA COPB1 COPE COPG1 COPZ1 CPD CPNE8 CSNK1E CSTPP1 CTBP1 CUL4B CXADR CYP51A1 DAD1 DDRGK1 DERL2 DGKE DHCR7 DHRS7 DHX30 DLG1 DNAAF10 DNAJB11 DNAJC1 DNAJC10 DNAJC3 DNAJC7 DPY19L3 DSC2 DSG2 DST DYNC2I1 DYNC2I2 DYNLL1 DYNLL2 DYNLRB1 DYNLT2B EBAG9 EBP EFNB1 EFNB2 EFR3B EHBP1 EI24 EIF2AK3 ELF2 EMC1 EMC10 EMC2 EMC3 EMC4 EMC6 EMC7 EMC8 EMD EMSY EPB41L1 EPB41L5 EPHA2 EPHA7 EPS15 ERAP2 ERBIN ERGIC2 ERLEC1 ERO1A ERO1B ERP29 ESS2 ESYT1 ESYT2 ETFA ETFB EXOC3 F11R FADS2 FAM171A1 FAM171A2 FAM171B FAM91A1 FKBP10 FKBP2 FKBP8 FLOT1 FLOT2 FLVCR1 FNDC3A FTSJ1 FZD6 GAB1 GANAB GARRE1 GCC1 GKAP1 GNAO1 GOLGA5 GORAB GORASP2 GOSR1 GOSR2 GPAT4 GPHRA GPR107 GPR108 GPRC5A GRAMD1A HACD3 HCFC1 HECTD1 HGS HLA-A HM13 HMOX2 HOOK3 HSD17B4 HSP90AA1 HSP90AB1 HSP90B1 HSPA12A HSPA2 HSPA4 HSPA5 HSPA6 HSPA8 HSPBP1 IFT20 IFT22 IFT54 IGF2R IKBIP INSR INVS IQCB1 IQSEC1 IRS4 ISCA1 ITGA6 ITGB1 ITM2C JAG2 JPH1 KCNC4 KIAA0319L KIAA1328 KIAA1549 KIDINS220 KIFBP KIRREL1 KLF12 KMT2A KRTCAP2 KTN1 LBR LCA5 LEMD3 LIN54 LMAN1 LMBR1L LMF2 LNPEP LNPK LONP1 LPCAT3 LRBA LRIF1 LRP2 LRPAP1 LRRC59 LRRCC1 LSG1 LSR LYN MACO1 MAGT1 MANF MARK3 MARVELD2 MASTL MBOAT2 MBOAT7 MCAM MED29 MESD MIA3 MINPP1 MKS1 MMGT1 MOCS2 MOGS MOSPD2 MPP7 MTCH2 MTDH MTR MYO9A NCLN NCOA2 NDC1 NDRG1 NDUFS3 NECTIN2 NEK4 NENF NFRKB NIBAN2 NNT NOTCH1 NOTCH2 NPHP1 NRBP1 NSDHL NUCB2 NUF2 NUFIP2 NUMB NUP107 NUP133 NUP210 NUP50 NUP98 OCIAD1 OCLN OGT ORMDL3 OS9 OSBPL11 OSBPL8 P3H1 P4HA1 PACSIN2 PAK4 PALD1 PALM PANX1 PCBP3 PDIA4 PDIA6 PDXDC1 PDZD8 PDZRN3 PGRMC1 PGRMC2 PIGK PIGS PIGT PIGU PIH1D1 PIK3R1 PKMYT1 PKP2 PKP4 PLD3 PLEKHA1 PLOD1 PLOD2 PLOD3 PMS1 PODXL POFUT1 POGLUT3 POLR2E POLR2M POMK POR PPFIBP1 PPIB PPP1R9B PPP2R1A PPP2R2A PPP2R2B PRAF2 PREB PRKCSH PRPS2 PRRT3 PSMC3 PSMD1 PSMD2 PSMD4 PTAR1 PTDSS1 PTDSS2 PTPN1 PTPN2 PYCR1 PYCR2 RAB1A RAB6A RABEP1 RABL3 RAI14 RALGAPA1 RASAL2 RCN1 RCN2 REEP4 RELL1 RER1 RETREG1 RFT1 RHBDD2 RHBDD3 RHOA RINT1 ROR2 RPGR RPN1 RPN2 RTN3 RTN4 RUSF1 RUVBL1 SAMD8 SCAMP1 SCAMP3 SCARB1 SCD SCD5 SCFD1 SCYL3 SDCCAG8 SDF2L1 SEC11A SEC22B SEC24A SEC63 SEL1L SELENOF SELENOH SEMA6A SENP2 SERPINH1 SGPL1 SH3KBP1 SHISA2 SIGMAR1 SIL1 SLC12A2 SLC12A4 SLC12A7 SLC19A1 SLC1A3 SLC1A4 SLC1A5 SLC20A1 SLC20A2 SLC29A1 SLC30A1 SLC30A5 SLC30A6 SLC33A1 SLC35F2 SLC38A1 SLC38A2 SLC39A10 SLC39A14 SLC39A6 SLC3A2 SLC4A7 SLC5A6 SLC6A15 SLC6A6 SLC6A8 SLC6A9 SLC75A1 SLC7A2 SLC7A5 SLC9A1 SLCO4A1 SLCO4C1 SMPD4 SNAP23 SNX19 SNX9 SOAT1 SPC25 SPCS1 SPCS2 SPCS3 SPEN SPRY4 SRGAP2 SRPRA SRPRB SSR1 ST7 STAM STAM2 STEAP3 STIM1 STIM2 STIP1 STOM STRN4 STT3B STX10 STX12 STX18 STX5 STX6 STX7 STX8 SUN1 SURF4 SYAP1 SYNRG TANK TASOR TBC1D15 TBC1D22B TBC1D5 TBL2 TENM1 TEX2 TEX264 THEM6 TIGAR TLCD1 TLCD2 TMCO1 TMED10 TMED2 TMED9 TMEM109 TMEM115 TMEM120B TMEM161A TMEM214 TMEM237 TMEM35B TMEM38B TMEM43 TMEM51 TMEM87A TMEM9 TMF1 TMPO TMTC3 TMX1 TMX3 TMX4 TOR1A TOR1AIP1 TOR1AIP2 TP53I11 TRIM13 TRIM2 TRIP11 TTC1 TTC12 TTC13 TTC4 TTLL4 TTLL5 TUBA1A TUBA1C TUBA8 TUBAL3 TUBB TUBB2B TUBB4A TUBB4B TXNDC16 TXNDC5 UBE2G2 UBE2J1 UBE2O UBIAD1 UBXN4 UGGT1 UGGT2 UGT8 UNC5B UNC5C UNC93B1 URI1 USO1 USP22 UTRN VAMP2 VAMP3 VAMP4 VAMP7 VAMP8 VANGL1 VANGL2 VAPA VAPB VAT1 VEZT VKORC1L1 VMA12 VMA21 VMA22 VMP1 VRK2 WAPL WDR11 WDR41 WDR6 WDR77 WDR81 WLS YARS2 YES1 YIF1A YKT6 ZBTB21 ZC3H14 ZC3HAV1 ZDHHC20 ZDHHC5 ZMPSTE24 ZNF318

Column: EMBJ-38-e101109-s010.xlsx-Comparison_w_and_wo_centrinone-Unnamed_0; EMBJ-38-e101109-s010.xlsx-High_confidence_hits-Prey
Caption: number of preys in the core vs. periphery in both conditions (bottom, color) (see **Table EV8**)  Table EV8  Click here for additional data file
Genes (411): ACO2 ADGRL2 ADSL AGO2 AHCY AIP ALMS1 AMOT AMOTL1 ANKRD26 ANXA11 AP2A1 AP2A2 AP2M1 AP2S1 ARHGAP29 ARHGAP35 ARHGEF6 ARHGEF7 ATAT1 AURKA BAIAP2L1 BBS1 BBS2 BBS4 BBS5 BBS7 BBS9 BICD1 BICD2 BRCC3 BTF3L4 C10orf88 C19orf44 C2CD3 CABLES1 CACYBP CAMSAP1 CAMSAP2 CAMSAP3 CC2D1A CCDC112 CCDC138 CCDC14 CCDC18 CCDC22 CCDC57 CCDC61 CCDC66 CCDC77 CCDC92 CCDC93 CCHCR1 CCNA2 CCNB1 CCNB2 CCP110 CDC123 CDC37 CDK5RAP2 CDR2L CENPC CENPE CENPF CENPH CEP104 CEP112 CEP120 CEP128 CEP131 CEP135 CEP152 CEP162 CEP164 CEP170B CEP192 CEP20 CEP290 CEP295 CEP350 CEP43 CEP55 CEP57L1 CEP63 CEP72 CEP78 CEP85 CEP85L CEP89 CEP95 CEP97 CFAP410 CHORDC1 CIP2A CISD2 CKAP2 CKAP2L CNDP2 CNTLN CNTRL CNTROB COASY COMMD2 COMMD3 CORO7 CPAP CSNK1A1 CSNK1D CSNK1E CSPP1 CTBP1 CTNNAL1 CTNND1 CUL3 CUL4A CUL4B CYLD DAPK3 DBT DDX19A DHX35 DIAPH3 DLG5 DNAAF10 DNAAF2 DNAJC7 DRC4 DSG2 DSP DVL2 DYNLL2 DZIP1 E2F3 E2F4 E2F5 E2F6 EFNB1 EIF4EBP1 EIF4ENIF1 ENTR1 EPB41L5 EPS15 ERC1 EWSR1 FAM184A FAM184B FAM193A FBF1 FBXO22 FCHO2 FIBP FKBP4 FN3KRP FTO GCC2 GEN1 GIGYF1 GIT1 GIT2 GLMN GOLGA2 GOPC GPATCH1 GPRIN3 GPX1 GRIPAP1 GTSE1 HAUS1 HAUS2 HAUS3 HAUS4 HAUS5 HAUS6 HAUS7 HAUS8 HDAC9 HECTD1 HERC2 HMMR HOOK3 HSP90AA1 HSP90AB1 HSPBP1 HSPH1 IFFO1 IFT172 IFT20 IFT22 IFT46 IFT54 IFT56 IFT57 IFT74 IFT81 IQCB1 IRS4 ISOC1 ITSN1 JUP KCNB2 KDELR1 KIAA0586 KIAA0753 KIAA1217 KIAA1328 KIAA1671 KIF14 KIF15 KIF20A KIF2C KIF7 KIFBP KIZ KLHL8 KMT5B KNSTRN LATS2 LCA5 LMO7 LPCAT1 LRRCC1 LRRFIP2 LUZP1 LZTFL1 LZTS2 MACO1 MAD2L2 MAGED1 MAP3K7 MAP7D3 MAPK6 MCM10 MCTS1 MED29 MED4 MFAP1 MIB1 MIB2 MIF MIOS MIPOL1 MIS18BP1 MPHOSPH9 MTPN MYH10 N4BP1 N4BP2 NAV1 NBR1 NCKAP5L NCKIPSD NCS1 NDC80 NEDD1 NEK1 NELFB NELFCD NEURL4 NIN NINL NIPSNAP2 NME1 NME7 NPHP4 NUDC NUDCD2 NUDCD3 NUF2 NYNRIN ODF2 ODF2L OFD1 OIP5 PALLD PANK4 PARD3 PASK PCM1 PCNT PDZD11 PDZRN3 PEF1 PEG10 PGLS PIBF1 PIH1D1 PIK3C2B PIK3R1 PITRM1 PLEKHA5 PLEKHG1 PLK1 PLK4 PLPBP POC5 PPFIA1 PPP5C PRDX1 PRPF38A PUSL1 QKI RAD50 RBMX RBX1 RGPD8 RINT1 RNPEP RPAP3 RPGRIP1L RPL19 RRAGC RRS1 SACK1H SAMD4B SANBR SASS6 SAV1 SCAPER SCLT1 SDCCAG8 SECISBP2 SECISBP2L SENP2 SGPL1 SHCBP1 SIPA1L1 SIPA1L2 SIPA1L3 SLC39A10 SLC4A7 SMAP2 SMG5 SMG7 SMTNL2 SNX19 SPAG1 SPAG5 SPATA2 SPATA24 SPATS2 SPATS2L SPC25 SPICE1 SQSTM1 SRGAP2 SSX2IP ST13 ST7 STIL STIP1 STXBP4 SUGT1 SYNJ2 SYNM TAB1 TAB2 TAMM41 TANC1 TBC1D19 TBC1D31 TBC1D5 TBK1 TBKBP1 TCHP TDRD3 TELO2 TEX9 TFDP1 TMOD3 TNIP1 TNRC6A TNRC6B TOGARAM1 TOP3B TP53 TP53BP2 TPGS2 TRAF7 TRIM27 TRIM37 TRIM56 TSG101 TTC1 TTC3 TTC4 TTC8 TTF2 TTK TTLL1 TTLL4 TTLL5 TXLNA TXLNG TXN UBR4 UNC45A URI1 USP54 USP9X VANGL1 VPS33B VPS37A WDCP WDR6 WDR90 WRAP73 XPO5 XRN1 YTHDC2 ZBTB10 ZCCHC3

Column: EMBJ-38-e101109-s010.xlsx-High_confidence_hits-Bait; EMBJ-38-e101109-s010.xlsx-Raw_data-Bait
Caption: number of preys in the core vs. periphery in both conditions (bottom, color) (see **Table EV8**)  Table EV8  Click here for additional data file
Genes (7): BBS4 CCDC14 CEP131 CEP290 MIB1 OFD1 PCM1

Column: EMBJ-38-e101109-s010.xlsx-Core_and_periphery_data-Untreated
Caption: number of preys in the core vs. periphery in both conditions (bottom, color) (see **Table EV8**)  Table EV8  Click here for additional data file
Genes (75): ANKRD26 BBS4 BICD2 C2CD3 CCDC138 CCDC14 CCDC18 CCDC22 CCDC66 CCDC77 CCP110 CDK5RAP2 CEP128 CEP131 CEP135 CEP152 CEP162 CEP192 CEP20 CEP290 CEP295 CEP350 CEP55 CEP63 CEP72 CEP85 CEP89 CEP97 CPAP CSNK1E CSPP1 CYLD DLG5 ENTR1 FAM184A GPATCH1 HAUS1 HAUS2 HAUS3 HAUS4 HAUS5 HAUS6 HAUS7 HAUS8 IFT57 IFT74 IFT81 KIAA0753 KIAA1671 KIF7 KIZ LRRCC1 LUZP1 LZTS2 MED4 MPHOSPH9 NCKAP5L NDC80 NIN NME7 OFD1 PCM1 PCNT PIBF1 PLEKHG1 RPGRIP1L SCLT1 SPICE1 SSX2IP TBC1D31 TCHP TEX9 TTLL5 TXLNA WRAP73

Column: EMBJ-38-e101109-s010.xlsx-Core_and_periphery_data-Unnamed_1
Caption: number of preys in the core vs. periphery in both conditions (bottom, color) (see **Table EV8**)  Table EV8  Click here for additional data file
Genes (231): ACO2 ADGRL2 AIP ALMS1 ANXA11 AP2A1 AP2A2 AP2M1 ARHGAP35 ARHGEF6 ARHGEF7 ATAT1 BBS1 BBS2 BBS5 BBS7 BBS9 BICD1 BRCC3 BTF3L4 C10orf88 CABLES1 CACYBP CAMSAP1 CAMSAP3 CC2D1A CCDC112 CCDC57 CCDC61 CCDC92 CCHCR1 CCNB1 CCNB2 CENPC CENPH CEP104 CEP112 CEP120 CEP164 CEP170B CEP43 CEP57L1 CEP85L CEP95 CFAP410 CHORDC1 CIP2A CISD2 CKAP2 CKAP2L CNDP2 CNTLN CNTROB COASY COMMD2 COMMD3 CSNK1D CTNND1 CUL3 CUL4A CUL4B DIAPH3 DNAAF10 DNAAF2 DRC4 DSG2 DSP DYNLL2 E2F3 E2F4 E2F5 E2F6 EFNB1 EIF4ENIF1 EPB41L5 EPS15 ERC1 FAM193A FCHO2 FIBP FKBP4 FTO GIGYF1 GIT1 GIT2 GLMN GOPC GPRIN3 HECTD1 HERC2 HMMR HOOK3 HSP90AB1 HSPBP1 HSPH1 IFT172 IFT20 IFT22 IFT46 IFT54 IFT56 IQCB1 IRS4 ISOC1 ITSN1 JUP KCNB2 KIAA1217 KIAA1328 KIF14 KIF2C KIFBP KLHL8 KMT5B KNSTRN LCA5 LMO7 LRRFIP2 LZTFL1 MACO1 MAD2L2 MAGED1 MAP3K7 MAP7D3 MCM10 MCTS1 MFAP1 MIB1 MIB2 MIF MIOS MIS18BP1 MTPN N4BP1 N4BP2 NAV1 NCKIPSD NEDD1 NEK1 NEURL4 NME1 NUDC NUDCD2 NUDCD3 NUF2 NYNRIN ODF2 ODF2L PALLD PARD3 PASK PDZD11 PDZRN3 PEG10 PIH1D1 PIK3C2B PIK3R1 PLEKHA5 PLK1 POC5 PPFIA1 PPP5C PRPF38A QKI RBX1 RINT1 RNPEP RPAP3 RPL19 SANBR SASS6 SAV1 SCAPER SDCCAG8 SECISBP2 SIPA1L1 SIPA1L2 SIPA1L3 SLC39A10 SLC4A7 SMTNL2 SNX19 SPAG5 SPATA2 SPATA24 SPATS2 SRGAP2 ST13 ST7 STIL STIP1 STXBP4 SUGT1 SYNJ2 SYNM TAB1 TAB2 TANC1 TBC1D19 TBC1D5 TBK1 TBKBP1 TDRD3 TFDP1 TMOD3 TNIP1 TNRC6A TOP3B TP53BP2 TRIM27 TRIM37 TSG101 TTC1 TTC4 TTC8 TTF2 TTK TTLL1 TXLNG UNC45A URI1 USP54 USP9X VANGL1 WDR6 WDR90 XPO5 XRN1 YTHDC2 ZBTB10 ZCCHC3

Column: EMBJ-38-e101109-s010.xlsx-Core_and_periphery_data-Centrinone
Caption: number of preys in the core vs. periphery in both conditions (bottom, color) (see **Table EV8**)  Table EV8  Click here for additional data file
Genes (84): ANKRD26 BBS4 BICD1 BICD2 C2CD3 CC2D1A CCDC138 CCDC14 CCDC18 CCDC22 CCDC66 CCDC77 CCNB2 CCP110 CDK5RAP2 CEP128 CEP131 CEP135 CEP152 CEP162 CEP164 CEP192 CEP20 CEP290 CEP295 CEP350 CEP55 CEP63 CEP72 CEP85 CEP85L CEP89 CEP97 CNTROB CPAP CSPP1 FAM184A GIGYF1 HAUS1 HAUS2 HAUS3 HAUS4 HAUS5 HAUS6 HAUS7 HAUS8 IFT56 IFT57 IFT74 IFT81 KIAA0753 KIAA1671 KIF7 KIZ KNSTRN LRRCC1 LZTS2 MIB2 MPHOSPH9 NDC80 NIN NME7 NUF2 OFD1 PCM1 PCNT PDZRN3 PIBF1 PLEKHG1 PLK4 SCLT1 SPAG5 SPATA24 SPICE1 SSX2IP STXBP4 TBC1D31 TCHP TEX9 TP53BP2 TRIM56 TTLL5 WDR90 WRAP73

Column: EMBJ-38-e101109-s010.xlsx-Core_and_periphery_data-Unnamed_3
Caption: number of preys in the core vs. periphery in both conditions (bottom, color) (see **Table EV8**)  Table EV8  Click here for additional data file
Genes (283): ADGRL2 ADSL AGO2 AHCY AIP ALMS1 AMOT AMOTL1 AP2A1 AP2A2 AP2M1 AP2S1 ARHGAP29 ARHGAP35 ARHGEF6 ARHGEF7 ATAT1 AURKA BAIAP2L1 BBS1 BBS2 BBS5 BBS7 BBS9 BRCC3 C10orf88 C19orf44 CABLES1 CACYBP CAMSAP1 CAMSAP2 CAMSAP3 CCDC112 CCDC57 CCDC61 CCDC92 CCDC93 CCHCR1 CCNA2 CCNB1 CDC123 CDC37 CDR2L CENPE CENPF CENPH CEP104 CEP112 CEP120 CEP170B CEP43 CEP78 CEP95 CFAP410 CIP2A CKAP2 CKAP2L CNDP2 CNTLN CNTRL COMMD2 COMMD3 CORO7 CSNK1A1 CSNK1D CSNK1E CTBP1 CTNNAL1 CUL4A CUL4B CYLD DAPK3 DBT DDX19A DHX35 DIAPH3 DLG5 DNAAF10 DNAJC7 DRC4 DSG2 DSP DVL2 DYNLL2 DZIP1 E2F3 E2F4 E2F6 EIF4EBP1 EIF4ENIF1 ENTR1 EPB41L5 EPS15 ERC1 EWSR1 FAM184B FAM193A FBF1 FBXO22 FCHO2 FIBP FKBP4 FN3KRP GCC2 GEN1 GIT1 GIT2 GLMN GOLGA2 GOPC GPATCH1 GPX1 GRIPAP1 GTSE1 HDAC9 HECTD1 HERC2 HMMR HOOK3 HSP90AA1 HSP90AB1 IFFO1 IFT172 IFT20 IFT22 IFT54 KCNB2 KDELR1 KIAA0586 KIAA1217 KIAA1328 KIF14 KIF15 KIF20A KIF2C KIFBP KLHL8 KMT5B LATS2 LCA5 LMO7 LPCAT1 LUZP1 MACO1 MAD2L2 MAGED1 MAP3K7 MAP7D3 MAPK6 MCM10 MED29 MED4 MFAP1 MIB1 MIPOL1 MIS18BP1 MYH10 N4BP1 N4BP2 NAV1 NBR1 NCKAP5L NCS1 NEDD1 NEK1 NELFB NELFCD NINL NIPSNAP2 NME1 NPHP4 NUDC NUDCD2 NUDCD3 NYNRIN ODF2 ODF2L OIP5 PALLD PANK4 PARD3 PASK PDZD11 PEF1 PGLS PIH1D1 PITRM1 PLEKHA5 PLK1 PLPBP POC5 PPFIA1 PPP5C PRDX1 PRPF38A PUSL1 RAD50 RBMX RGPD8 RINT1 RPAP3 RPGRIP1L RPL19 RRAGC RRS1 SACK1H SAMD4B SANBR SASS6 SCAPER SDCCAG8 SECISBP2 SECISBP2L SENP2 SGPL1 SHCBP1 SIPA1L1 SIPA1L2 SLC39A10 SMAP2 SMG5 SMG7 SNX19 SPAG1 SPATA2 SPATS2 SPATS2L SPC25 SQSTM1 SRGAP2 ST13 ST7 STIL STIP1 SUGT1 SYNJ2 SYNM TAB1 TAB2 TAMM41 TANC1 TBC1D19 TBC1D5 TBK1 TBKBP1 TDRD3 TELO2 TFDP1 TNRC6A TNRC6B TOGARAM1 TOP3B TP53 TPGS2 TRAF7 TRIM27 TRIM37 TTC1 TTC3 TTC4 TTC8 TTF2 TTK TTLL1 TTLL4 TXLNA TXLNG TXN UBR4 UNC45A URI1 USP54 USP9X VANGL1 VPS33B VPS37A WDCP WDR6 XPO5 XRN1 YTHDC2 ZBTB10 ZCCHC3

Column: EMBJ-38-e101109-s010.xlsx-Unique_hits-Untreated
Caption: number of preys in the core vs. periphery in both conditions (bottom, color) (see **Table EV8**)  Table EV8  Click here for additional data file
Genes (306): ACO2 ADGRL2 AIP ALMS1 ANKRD26 ANXA11 AP2A1 AP2A2 AP2M1 ARHGAP35 ARHGEF6 ARHGEF7 ATAT1 BBS1 BBS2 BBS4 BBS5 BBS7 BBS9 BICD1 BICD2 BRCC3 BTF3L4 C10orf88 C2CD3 CABLES1 CACYBP CAMSAP1 CAMSAP3 CC2D1A CCDC112 CCDC138 CCDC14 CCDC18 CCDC22 CCDC57 CCDC61 CCDC66 CCDC77 CCDC92 CCHCR1 CCNB1 CCNB2 CCP110 CDK5RAP2 CENPC CENPH CEP104 CEP112 CEP120 CEP128 CEP131 CEP135 CEP152 CEP162 CEP164 CEP170B CEP192 CEP20 CEP290 CEP295 CEP350 CEP43 CEP55 CEP57L1 CEP63 CEP72 CEP85 CEP85L CEP89 CEP95 CEP97 CFAP410 CHORDC1 CIP2A CISD2 CKAP2 CKAP2L CNDP2 CNTLN CNTROB COASY COMMD2 COMMD3 CPAP CSNK1D CSNK1E CSPP1 CTNND1 CUL3 CUL4A CUL4B CYLD DIAPH3 DLG5 DNAAF10 DNAAF2 DRC4 DSG2 DSP DYNLL2 E2F3 E2F4 E2F5 E2F6 EFNB1 EIF4ENIF1 ENTR1 EPB41L5 EPS15 ERC1 FAM184A FAM193A FCHO2 FIBP FKBP4 FTO GIGYF1 GIT1 GIT2 GLMN GOPC GPATCH1 GPRIN3 HAUS1 HAUS2 HAUS3 HAUS4 HAUS5 HAUS6 HAUS7 HAUS8 HECTD1 HERC2 HMMR HOOK3 HSP90AB1 HSPBP1 HSPH1 IFT172 IFT20 IFT22 IFT46 IFT54 IFT56 IFT57 IFT74 IFT81 IQCB1 IRS4 ISOC1 ITSN1 JUP KCNB2 KIAA0753 KIAA1217 KIAA1328 KIAA1671 KIF14 KIF2C KIF7 KIFBP KIZ KLHL8 KMT5B KNSTRN LCA5 LMO7 LRRCC1 LRRFIP2 LUZP1 LZTFL1 LZTS2 MACO1 MAD2L2 MAGED1 MAP3K7 MAP7D3 MCM10 MCTS1 MED4 MFAP1 MIB1 MIB2 MIF MIOS MIS18BP1 MPHOSPH9 MTPN N4BP1 N4BP2 NAV1 NCKAP5L NCKIPSD NDC80 NEDD1 NEK1 NEURL4 NIN NME1 NME7 NUDC NUDCD2 NUDCD3 NUF2 NYNRIN ODF2 ODF2L OFD1 PALLD PARD3 PASK PCM1 PCNT PDZD11 PDZRN3 PEG10 PIBF1 PIH1D1 PIK3C2B PIK3R1 PLEKHA5 PLEKHG1 PLK1 POC5 PPFIA1 PPP5C PRPF38A QKI RBX1 RINT1 RNPEP RPAP3 RPGRIP1L RPL19 SANBR SASS6 SAV1 SCAPER SCLT1 SDCCAG8 SECISBP2 SIPA1L1 SIPA1L2 SIPA1L3 SLC39A10 SLC4A7 SMTNL2 SNX19 SPAG5 SPATA2 SPATA24 SPATS2 SPICE1 SRGAP2 SSX2IP ST13 ST7 STIL STIP1 STXBP4 SUGT1 SYNJ2 SYNM TAB1 TAB2 TANC1 TBC1D19 TBC1D31 TBC1D5 TBK1 TBKBP1 TCHP TDRD3 TEX9 TFDP1 TMOD3 TNIP1 TNRC6A TOP3B TP53BP2 TRIM27 TRIM37 TSG101 TTC1 TTC4 TTC8 TTF2 TTK TTLL1 TTLL5 TXLNA TXLNG UNC45A URI1 USP54 USP9X VANGL1 WDR6 WDR90 WRAP73 XPO5 XRN1 YTHDC2 ZBTB10 ZCCHC3

Column: EMBJ-38-e101109-s010.xlsx-Unique_hits-Centrinone
Caption: number of preys in the core vs. periphery in both conditions (bottom, color) (see **Table EV8**)  Table EV8  Click here for additional data file
Genes (367): ADGRL2 ADSL AGO2 AHCY AIP ALMS1 AMOT AMOTL1 ANKRD26 AP2A1 AP2A2 AP2M1 AP2S1 ARHGAP29 ARHGAP35 ARHGEF6 ARHGEF7 ATAT1 AURKA BAIAP2L1 BBS1 BBS2 BBS4 BBS5 BBS7 BBS9 BICD1 BICD2 BRCC3 C10orf88 C19orf44 C2CD3 CABLES1 CACYBP CAMSAP1 CAMSAP2 CAMSAP3 CC2D1A CCDC112 CCDC138 CCDC14 CCDC18 CCDC22 CCDC57 CCDC61 CCDC66 CCDC77 CCDC92 CCDC93 CCHCR1 CCNA2 CCNB1 CCNB2 CCP110 CDC123 CDC37 CDK5RAP2 CDR2L CENPE CENPF CENPH CEP104 CEP112 CEP120 CEP128 CEP131 CEP135 CEP152 CEP162 CEP164 CEP170B CEP192 CEP20 CEP290 CEP295 CEP350 CEP43 CEP55 CEP63 CEP72 CEP78 CEP85 CEP85L CEP89 CEP95 CEP97 CFAP410 CIP2A CKAP2 CKAP2L CNDP2 CNTLN CNTRL CNTROB COMMD2 COMMD3 CORO7 CPAP CSNK1A1 CSNK1D CSNK1E CSPP1 CTBP1 CTNNAL1 CUL4A CUL4B CYLD DAPK3 DBT DDX19A DHX35 DIAPH3 DLG5 DNAAF10 DNAJC7 DRC4 DSG2 DSP DVL2 DYNLL2 DZIP1 E2F3 E2F4 E2F6 EIF4EBP1 EIF4ENIF1 ENTR1 EPB41L5 EPS15 ERC1 EWSR1 FAM184A FAM184B FAM193A FBF1 FBXO22 FCHO2 FIBP FKBP4 FN3KRP GCC2 GEN1 GIGYF1 GIT1 GIT2 GLMN GOLGA2 GOPC GPATCH1 GPX1 GRIPAP1 GTSE1 HAUS1 HAUS2 HAUS3 HAUS4 HAUS5 HAUS6 HAUS7 HAUS8 HDAC9 HECTD1 HERC2 HMMR HOOK3 HSP90AA1 HSP90AB1 IFFO1 IFT172 IFT20 IFT22 IFT54 IFT56 IFT57 IFT74 IFT81 KCNB2 KDELR1 KIAA0586 KIAA0753 KIAA1217 KIAA1328 KIAA1671 KIF14 KIF15 KIF20A KIF2C KIF7 KIFBP KIZ KLHL8 KMT5B KNSTRN LATS2 LCA5 LMO7 LPCAT1 LRRCC1 LUZP1 LZTS2 MACO1 MAD2L2 MAGED1 MAP3K7 MAP7D3 MAPK6 MCM10 MED29 MED4 MFAP1 MIB1 MIB2 MIPOL1 MIS18BP1 MPHOSPH9 MYH10 N4BP1 N4BP2 NAV1 NBR1 NCKAP5L NCS1 NDC80 NEDD1 NEK1 NELFB NELFCD NIN NINL NIPSNAP2 NME1 NME7 NPHP4 NUDC NUDCD2 NUDCD3 NUF2 NYNRIN ODF2 ODF2L OFD1 OIP5 PALLD PANK4 PARD3 PASK PCM1 PCNT PDZD11 PDZRN3 PEF1 PGLS PIBF1 PIH1D1 PITRM1 PLEKHA5 PLEKHG1 PLK1 PLK4 PLPBP POC5 PPFIA1 PPP5C PRDX1 PRPF38A PUSL1 RAD50 RBMX RGPD8 RINT1 RPAP3 RPGRIP1L RPL19 RRAGC RRS1 SACK1H SAMD4B SANBR SASS6 SCAPER SCLT1 SDCCAG8 SECISBP2 SECISBP2L SENP2 SGPL1 SHCBP1 SIPA1L1 SIPA1L2 SLC39A10 SMAP2 SMG5 SMG7 SNX19 SPAG1 SPAG5 SPATA2 SPATA24 SPATS2 SPATS2L SPC25 SPICE1 SQSTM1 SRGAP2 SSX2IP ST13 ST7 STIL STIP1 STXBP4 SUGT1 SYNJ2 SYNM TAB1 TAB2 TAMM41 TANC1 TBC1D19 TBC1D31 TBC1D5 TBK1 TBKBP1 TCHP TDRD3 TELO2 TEX9 TFDP1 TNRC6A TNRC6B TOGARAM1 TOP3B TP53 TP53BP2 TPGS2 TRAF7 TRIM27 TRIM37 TRIM56 TTC1 TTC3 TTC4 TTC8 TTF2 TTK TTLL1 TTLL4 TTLL5 TXLNA TXLNG TXN UBR4 UNC45A URI1 USP54 USP9X VANGL1 VPS33B VPS37A WDCP WDR6 WDR90 WRAP73 XPO5 XRN1 YTHDC2 ZBTB10 ZCCHC3
